Gene lists read by software from the paper's tables and supplementary files (Rummagene). Names were converted to human gene symbols, whatever the organism studied; row order is not kept.

Genes (49): SERPINE1, CCL4, IL18, IL31, TNFSF10, IL10, IL27, EGF, CSF1, IL17A, FGF2, IL13, CXCL8, IL7, CSF3, TGFB1, CSF2, HGF, IL2, KITLG, TNF, IL4, IL1B, TGFA, VEGFD, CD40LG, IL5, IL17F, IFNG, BDNF, VCAM1, IL9, IFNB1, VEGFA, FASLG, LTA, IL15, IL22, IL1A, NGF, ICAM1, CCL5, CCL3, CXCL9, LIF, IL21, IL6, CCL2, CCL7
Column: Table_1.docx-0-Target
Caption: levels of 62 human inflammatory cytokines in serum from normal controls and ESRD patients (**Supplementary Table 1**)  Click here for additional data file

Paper: PMC7835337
